Gene lists read by software from the paper's tables and supplementary files (Rummagene). Names were converted to human gene symbols, whatever the organism studied; row order is not kept.

Genes (65): AIM2 ANLN ANXA8 ATG4B C5orf15 CDKN1A CLEC2D COL12A1 CPVL CST1 DCBLD2 DPYSL2 DYNLRB1 EBP EFEMP1 EIF4G1 EIF4G2 EP400 F3 FAM133B FAT1 FJX1 FOXA1 GAGE12I GBP2 IFIT3 IGFBP5 KRT4 LGALS3BP MAD2L1BP MAGEA6 MAT2B MCRS1 MET MFGE8 MLPH MT2A MUC4 MYCBP2 MYG1 NEDD9 NGRN NOL6 P4HA2 PGAM1 PPIE PSMC4 PTTG1 PUS7 PYGL RAE1 RALB SACK1C SCARB1 SCGB1A1 SEMA3A SERPINB2 STING1 TAF15 TXNDC5 UBE2L6 UBE3C UGT1A10 WRNIP1 ZYX
Column: main.nxml--Symbol
Caption: 2 and q-value = 0 was selected to identify the most regulated probes. In **Table 1**  List of the most differentially regulated probes from significance analysis of microarrays (SAM) comparing wild type BxPC3 cells and the gene disrupted clones #4 and #111 (average).The list was generated by selecting the probes that displayed a fold change > 2 and q-value = 0 in the SAM analysis of all probes. The list is sorted by the d-score and genes up- and down-regulated in the gene disrupted clones have a positive and a negative fold change value, respectivelyMT2ALGALS3BPPTTG1DPYSL2SCARB1FAM83CLOC728188MCRS1SCGB1A1NOL6LOC652846IGFBP5COL12A1TMEM173MYCBP2TAF15SEMA3AEP400LOC399942CPVLPGAM1UGT1A10RALBMUC4FAT1ATG4BBCYRN1C5ORF15PSMC4PIPSLECGF1P4HA2ANXA8GAGE12IUBE3CPUS7PPIELOC652826TXNDC5WRNIP1MAGEA6KRT4MIR205LOC100134648DYNLRB1LOC648210NEDD9AIM2ZYXDCBLD2PYGLRAE1MAT2BMAD2L1BPCLEC2DCST1FJX1METMLPHUBE2L6F3NGRNSERPINB2IFIT3FOXA1HS.553301LOC100130516CDKN1AEIF4G1FAM133BH19MFGE8ANLNLOC100133836EFEMP1EBPC12ORF10GBP2EIF4G2

Genes (63): AIM2 ANLN ANXA8 ATG4B CDKN1A CLEC2D COL12A1 CPVL CST1 DCBLD2 DPYSL2 DYNLRB1 EBP EFEMP1 EIF4G1 EIF4G2 EP400 F3 FAM133B FAT1 FJX1 FOXA1 GAGE12I GBP2 IFIT3 IGFBP5 KRT4 LGALS3BP MAD2L1BP MAGEA6 MAT2B MCRS1 MET MFGE8 MLPH MT2A MUC4 MYCBP2 NEDD9 NGRN NOL6 P4HA2 PGAM1 PPIE PSMC4 PTTG1 PUS7 PYGL RAE1 RALB SACK1C SCARB1 SCGB1A1 SEMA3A SERPINB2 STING1 TAF15 TXNDC5 UBE2L6 UBE3C UGT1A10 WRNIP1 ZYX
Column: main.nxml--ILMN_GENE

Paper: PMC4535937
